Paper: PMC12193534
Gene lists read by software from the paper's tables and supplementary files (Rummagene). Names were converted to human gene symbols, whatever the organism studied; row order is not kept.

Column: genes-16-00676.nxml-Table_1-Gene
Genes (14): ARNT2, CCR5, CX3CR1, CXCL8, CXCR1, CXCR2, IL12B, IL13, IL4, IL4R, MBL2, MIF, NOS3, PTX3

Column: genes-16-00676.nxml-Table_2-Gene
Genes (6): CCR5, CX3CR1, IFNG, IL12B, IL4R, PTX3
